Paper: PMC13588223
Gene lists read by software from the paper's tables and supplementary files (Rummagene). Names were converted to human gene symbols, whatever the organism studied; row order is not kept.

Column: v1.xml-Table_1-Unnamed_1
Genes (7): BGN COL3A1 FBN1 FLNA LOX SKI SLC2A10

Column: v1.xml-Table_2-Unnamed_0
Genes (51): ACTA2 ACVRL1 ADAMTS10 B3GAT3 BGN CBS COL11A1 COL18A1 COL1A1 COL1A2 COL3A1 COL4A1 COL4A5 COL5A1 COL5A2 COL9A1 COL9A2 EFEMP2 ELN EMILIN1 ENG FBN1 FBN2 FLNA FOXE3 GATA5 GJA1 HCN4 JAG1 MAT2A MED12 MFAP5 MYH11 MYLK NOTCH1 PKD1 PKD2 PLOD1 PLOD3 SKI SLC2A10 SMAD2 SMAD3 SMAD4 SMAD6 TGFB2 TGFB3 TGFBR1 TGFBR2 UPF3B VCAN

Column: v1.xml-Table_3-Unnamed_0
Genes (31): ADAMTS8 AIG1 ANGPT1 ANO1 CBFA2T3 CDH13 COL6A3 DCDC1 EDN1 ELN ESR1 FBN1 FGD5 FGGY FLNB GATA2 GNAO1 HAS2 MASP1 OSR1 PRDM6 SLX4IP SMG6 SPSB1 TBX20 THSD4 TNRC6B ULK4 USP15 WWP2 ZNF827
